Source: Rummagene, which extracts columns of genes from supplementary tables. Genes are given as human symbols even where the study used another organism, and not in the table's order.

Genes (8): POLR1C, LPAR4, RPA2, LPAR2, RPA3, LPAR5, LPAR3, RPA4
Column: v1.xml-Table_1-Type; v1.xml-Table_2-Type

Paper: PMC6361676
